Paper: PMC12650171
Gene lists read by software from the paper's tables and supplementary files (Rummagene). Names were converted to human gene symbols, whatever the organism studied; row order is not kept.

Column: biomedicines-13-02722.nxml-Table_1-Approved_Gene_Symbol
Genes (111): ADH1A, ADH1B, ADH1C, ADH4, ADH5, ADH6, ADH7, ALDH16A1, ALDH18A1, ALDH1A1, ALDH1A2, ALDH1A3, ALDH1B1, ALDH1L1, ALDH1L2, ALDH2, ALDH3A1, ALDH3A2, ALDH3B1, ALDH3B2, ALDH4A1, ALDH5A1, ALDH6A1, ALDH7A1, ALDH8A1, ALDH9A1, CES1, CES2, CES3, CES4A, CES5A, COMT, CYP1A1, CYP1A2, CYP1B1, CYP2A6, CYP2B6, CYP2C19, CYP2C8, CYP2C9, CYP2D6, CYP2E1, CYP2J2, CYP3A4, CYP3A5, FMO1, FMO2, FMO3, FMO4, FMO5, GSTA1, GSTA2, GSTA3, GSTA4, GSTA5, GSTK1, GSTM1, GSTM2, GSTM3, GSTM4, GSTM5, GSTO1, GSTO2, GSTP1, GSTT1, GSTT2, GSTZ1, HNMT, MGST1, MGST2, MGST3, NAT1, NAT2, POR, PTGES, SULT1A1, SULT1A2, SULT1A3, SULT1A4, SULT1B1, SULT1C2, SULT1C3, SULT1C4, SULT1E1, SULT2A1, SULT2B1, SULT4A1, SULT6B1, TMT1B, TPMT, UGT1A1, UGT1A10, UGT1A3, UGT1A4, UGT1A5, UGT1A6, UGT1A7, UGT1A8, UGT1A9, UGT2A1, UGT2A2, UGT2A3, UGT2B10, UGT2B11, UGT2B15, UGT2B17, UGT2B28, UGT2B4, UGT2B7, UGT3A1, UGT3A2
